Paper: PMC8916644 (part 1 of 4)
Source: Rummagene, which extracts columns of genes from supplementary tables. Genes are given as human symbols even where the study used another organism, and not in the table's order.

Column: pone.0265189.s005.xlsx-Orangered-Unnamed_0; pone.0265189.s005.xlsx-Orangered-Unnamed_1
Caption: of shared and contrast-specific genes. Complete results from differential expression analysis are given in **S1 File**  (XLSX)  Click here for additional data file
Genes (61): ADAMTS18, ALOX12B, ALOX5AP, B4GALNT4, BMX, CCM2L, CD300LF, CHAT, CHKB, COL27A1, COL6A6, CORO2B, CYP3A7, DGKI, DKK3, FAT3, FCRL2, FLI1, FRY, FYB1, GRK5, HAP1, HCK, HMX3, HPGDS, HTR3C, HTR3E, IGSF21, IL17RB, IMMP2L, IRAG2, ITPRID1, LPA, LRRC2, MATK, NCMAP, NRCAM, OGDHL, PDE2A, PIK3CG, PIK3R5, PKHD1L1, PLCG2, POU2AF2, POU2AF3, POU2F3, PSTPIP2, PTGS1, PTPRT, RGS13, SH2D6, SH2D7, SMOC1, ST18, STARD8, TAMALIN, TAS1R3, TRPM5, YPEL1, ZNF483, ZNF512

Column: pone.0265189.s005.xlsx-Lightcyan-Ensembl; pone.0265189.s005.xlsx-Lightcyan-geneSymbol
Caption: of shared and contrast-specific genes. Complete results from differential expression analysis are given in **S1 File**  (XLSX)  Click here for additional data file
Genes (60): ABCC4, ADPGK, ANAPC7, ATR, CARS2, CCDC138, CDCA7, CDCA7L, CDK5RAP1, CDK6, DDX10, DDX31, DDX56, DHODH, DHX15, EIF2B5, ELP1, EXOSC2, FOCAD, FUBP1, GCDH, GNL3L, HEATR1, IQCC, METAP1D, METTL3, NAA25, NARS2, NOP58, NUP160, NUP88, PCID2, PDCD11, POLR3A, POMGNT1, PRMT3, PUM3, PUS7, QTRT2, RAD51D, RBMX, RFT1, SAAL1, SCFD2, SLF1, SMYD5, SRSF7, TAF2, THADA, TTI1, TUBGCP3, UBE2G2, USP36, UTP6, WDR12, WDR74, XPO4, ZNF202, ZNF239, ZNF485

Column: pone.0265189.s005.xlsx-Orange-Ensembl; pone.0265189.s005.xlsx-Orange-geneSymbol
Caption: of shared and contrast-specific genes. Complete results from differential expression analysis are given in **S1 File**  (XLSX)  Click here for additional data file
Genes (263): ABCG1, ABHD12, ABHD17C, ABI1, ACER3, ADGRF4, AFF4, AGPAT1, AGPAT2, AIFM2, ALAS1, ANXA11, ARF3, ARL4A, ASB8, ASL, ATG9A, ATOSB, ATP1B1, ATP6V0D1, ATP6V1D, ATXN7L3, B3GNT5, B4GALT1, B4GALT5, BCL2L1, BECN1, BORCS6, C1orf210, CABLES1, CAPN8, CARS1, CASP7, CAST, CCDC107, CCNG2, CD177, CD24, CDC34, CDHR2, CDKN1A, CEACAM1, CEBPG, CHMP1A, CHMP1B, CHMP2A, CHMP4B, CIDEC, CLCA4, CLDN7, CLSTN1, CMAS, CMPK2, CORO1B, CPEB4, CPNE5, CRYBG2, CSTB, CTSZ, CYFIP1, DGCR2, DHRS3, DHRS7B, DLG3, DNAJB12, DNAJC5, DOLPP1, DSC2, DST, DUSP1, EDEM2, EDF1, EFNB2, EFR3A, EGLN1, EGLN3, EIF4E3, ELF4, ELOVL1, EZR, FA2H, FAM32A, FBXW5, FGD6, FGL2, GADD45A, GBA1, GBP3, GCC2, GCNT3, GFER, GGT6, GHITM, GJB2, GK, GPA33, GPAT3, GPR108, GPR15LG, GRIN3A, GTF2F1, GUCD1, HDAC9, HEXIM1, HSPG2, HTATIP2, IDH3G, IDS, IFIT1, IFNGR1, IFNGR2, IFNLR1, IFT70A, IL22RA1, IRF2, IRF7, JOSD1, JOSD2, KCTD9, KLF4, KLF6, KRT20, KRT8, KSR1, LAMB3, LASP1, LIPH, LITAF, LMO7, LPIN2, LRRFIP1, MALL, MAP3K11, MAP3K2, MAPK3, MARCHF2, MBD2, MICOS13, MIEN1, MISP, MSRB1, MTHFR, MVP, MX1, MYH14, MYL6, MYO5B, MYORG, MYPN, NAPA, NDUFA3, NECAP2, NPEPPS, NQO1, NR2F6, NRAS, NRBP1, NUCB1, NUDT4, OAS1, OASL, OPTN, OSGIN1, P4HA1, PAFAH2, PAK1, PAQR8, PARD6B, PARP12, PARP4, PEPD, PGAP6, PIGS, PIM1, PITPNM1, PJA2, PLAAT2, PLAC8, PLEC, PLEKHA1, PLS1, PLXNB2, POLD4, POLR2J, PPDPF, PPP2CB, PRKD2, PRSS3, PRSS8, PTK2B, PTPRH, PTPRR, PXN, PYGB, PYM1, RAB11FIP4, RAB19, RAB9A, RBM47, RCAN1, RFK, RHOF, RHOG, RNF10, RNPEPL1, RSAD2, RSU1, RTL8A, S100A14, SCNN1A, SDCBP2, SGK1, SH3KBP1, SHC1, SHROOM3, SIRT2, SLC25A5, SLC44A2, SLC46A3, SLC6A8, SLC6A9, SLC9A1, SLCO2A1, SMAP1, SMIM12, SMPD1, SNX9, ST14, STK24, STOM, STUB1, SUSD6, SWAP70, TBC1D2, TFE3, TFRC, TICAM1, TIMP2, TJP1, TLE5, TMBIM1, TNFAIP3, TNFRSF1A, TNIP1, TOLLIP, TOR1AIP2, TP53INP2, TPP1, TRIM25, TRIM31, TSKU, TSPAN1, TWF2, UBXN1, UBXN6, UPP1, VAMP8, VPS26C, WASF2, WBP2, WDFY1, ZFAND2A, ZMAT2

Column: pone.0265189.s005.xlsx-Midnightblue-Ensembl
Caption: of shared and contrast-specific genes. Complete results from differential expression analysis are given in **S1 File**  (XLSX)  Click here for additional data file
Genes (806): ABCB7, ACADSB, ACAT1, ACAT2, ACBD5, ACO2, ACSL5, ACTR10, ACTR2, ACTR3, ADAM10, ADH5, ADI1, ADIPOR2, AFTPH, AGL, AGMAT, AIFM1, AKR1C2, AKR1C3, AKR7A2, ALDH1A1, ALDH6A1, ALDH9A1, AMFR, ANKRD28, ANXA2, AOC1, AP1G1, AP1M2, AP2M1, AP5M1, APLP2, ARF5, ARF6, ARFIP1, ARG2, ARHGEF12, ARL6IP1, ARL6IP5, ARL8B, ARPC2, ARPC3, ARV1, ASAH1, ATAD1, ATG5, ATL3, ATMIN, ATP1A1, ATP5F1A, ATP5F1B, ATP5F1C, ATP5F1D, ATP5F1E, ATP5IF1, ATP5MC3, ATP5ME, ATP5MF, ATP5MG, ATP5MJ, ATP5MK, ATP5PB, ATP5PD, ATP5PF, ATP5PO, ATP6AP1, ATP6AP2, ATP6V0E1, ATP6V1A, ATP6V1E1, ATP8B1, ATPAF1, ATRN, AVL9, B3GNT2, B4GAT1, BAMBI, BCL2L2, BLOC1S1, BLVRB, BMP2, BMPR2, BNIP3L, BPGM, BROX, BTBD1, BTBD10, BTBD2, BTG1, C1D, C4orf33, C9orf152, CALM1, CALM2, CALML4, CAP1, CAPNS1, CAPZA1, CAPZA2, CASP3, CASP6, CAT, CBR1, CCDC28A, CCDC47, CCDC51, CCDC90B, CCNDBP1, CCNY, CCNYL1, CCRL2, CD164, CD46, CD59, CD9, CDC42, CDC42EP3, CDC42SE2, CDC50A, CDC50B, CDH1, CDS1, CDS2, CGRRF1, CHMP2B, CHMP5, CIAO2A, CIRSR, CISD1, CISD3, CLCN3, CLDN3, CLDN4, CLIC1, CLIC4, CLPX, CLTC, CMTM4, CNBP, CNIH1, CNIH4, COMMD1, COMMD8, COPS2, COQ10B, COQ5, COX15, COX4I1, COX5A, COX5B, COX6A1, COX6B1, COX6C, COX7A2, COX7B, COX7C, COXFA4L3, CPEB2, CPNE2, CPQ, CREBL2, CS, CSNK1A1, CSNK1G3, CSNK2A1, CSRP1, CST3, CTBS, CTSD, CTSO, CTSS, CUL3, CXADR, CYB5A, CYB5B, CYB5R4, CYCS, CYLD, CYP20A1, CYSTM1, DAZAP2, DBI, DBT, DCPH1, DCUN1D1, DDAH1, DDR1, DDT, DECR1, DHFR2, DHRS7, DLD, DLST, DMAC2, DNAJA2, DNAJB2, DNAJC15, DNAJC7, DPP4, DPY30, DRAM2, DSG2, DSP, DSTN, DYNLL1, DYNLRB1, EBAG9, ECH1, ECHDC1, ECHS1, ECI1, ECI2, EEA1, EFCAB14, EID2, EIF3K, EIF4G2, EIF4H, EIF5, EIF6, ELMOD2, ELOB, EMC3, ENDOD1, ENDOG, ENPP4, EPCAM, EPHX1, ERGIC1, ERLIN2, ERMP1, EXOSC1, F2RL1, FAABTP, FAM162A, FAM168B, FAM169A, FAM174A, FAM8A1, FBXO33, FBXO7, FBXO8, FCHO2, FDX1, FEM1C, FH, FIS1, FPGT, FRK, FUCA1, FUNDC2, FZD1, G3BP2, GAA, GABARAP, GABARAPL2, GABPA, GALC, GALM, GALNT1, GDE1, GDI2, GFM2, GGPS1, GINM1, GJB1, GLA, GLB1, GLOD4, GLRX2, GLUD1, GMFB, GNAI3, GNS, GOLM1, GOLPH3L, GOT1, GPD2, GPR160, GRB2, GRN, GRSF1, GSK3B, GSPT2, GTF2A2, GTF2B, GTPBP8, GUSB, H3-3A, H4C11, HACD1, HACD2, HADHB, HBP1, HCCS, HCFC2, HERC5, HEXB, HIGD2A, HINT1, HINT2, HMCES, HMGCL, HMGCR, HNRNPH2, HNRNPLL, HS2ST1, HSDL2, HSPA4, ICMT, IDH1, IDH3A, IDI1, IFT25, IFT52, IFT70B, IGBP1, IGSF8, IL1R2, ILK, IMMT, IMPA2, INIP, INSIG2, IPO8, IQGAP1, IRF6, ISCA1, ISCU, ISL1, ITGB1, ITGB5, ITM2B, ITM2C, IYD, KGD4, KIAA1191, KIAA2013, KLHL13, KLHL7, KLHL8, KLHL9, KRAS, KTN1, LACTB, LAMP2, LAMTOR2, LAMTOR3, LAMTOR5, LDB2, LEMD3, LEPROT, LEPROTL1, LGALSL, LGR4, LIN7C, LMBRD1, LMBRD2, LNPK, LRPPRC, LRRC40, LTA4H, LTAP1, LXN, LYPLA1, LZIC, MAD2L1BP, MAIP1, MAN2A1, MAN2B1, MANSC1, MAOA, MAP1LC3B, MAP2K4, MAPK1, MAPK8, MAPK8IP2, MAPK9, MARVELD2, MAT2B, MBNL3, MCU, MDH1, MDH2, MED29, MED31, MEGF9, METAP1, MFSD1, MFSD11, MGAT2, MGST1, MGST2, MGST3, MICU2, MIMS1, MINPP1, MKKS, MMADHC, MMUT, MOAP1, MOB1A, MPC1, MPC2, MPLKIP, MRPL13, MRPL14, MRPL35, MRPS33, MTCH2, MTIF3, MTMR2, MTPN, MTX2, MUL1, MYL12A, MYL12B, NAPG, NARS1, NAT1, NAT2, NBR1, NCK1, NCOA4, NCSTN, NDFIP1, NDFIP2, NDUFA1, NDUFA11, NDUFA12, NDUFA2, NDUFA5, NDUFA6, NDUFA8, NDUFAB1, NDUFB1, NDUFB10, NDUFB2, NDUFB3, NDUFB5, NDUFB7, NDUFB9, NDUFC1, NDUFC2, NDUFS1, NDUFS2, NDUFS3, NDUFS4, NDUFS7, NECAP1, NEK7, NIBAN2, NIPA2, NIPAL1, NIPAL3, NIPSNAP2, NIPSNAP3A, NKAP, NNT, NPC2, NPTN, NRBF2, NRIP1, NSF, NSMCE1, OAT, OCIAD1, OCIAD2, OCLN, OGDH, OPA1, ORC4, ORMDL2, ORMDL3, OTC, OTUD1, OXSM, PAFAH1B1, PAIP2, PANK1, PCCB, PCTP, PCYOX1, PDCD10, PDCD4, PDCD6IP, PDHB, PDHX, PDLIM1, PDSS2, PDZD11, PEBP1, PEX1, PEX13, PGAP4, PGGT1B, PGK1, PGLS, PGRMC1, PGRMC2, PHKB, PICALM, PIGB, PIGF, PIGR, PLEKHB2, PLGRKT, PLPBP, PMEL, PNRC2, POMP, POP4, PPCS, PPIC, PPIL4, PPP1CB, PPP1CC, PPP1R2, PPP2CA, PPP2R3C, PPP2R5A, PPP4R2, PPP4R3B, PPP6C, PRCP, PRDX2, PRELID3B, PRKAA1, PRKACA, PRKACB, PRKAR2A, PRKCI, PSAP, PSEN1, PSMG2, PTBP3, PTEN, PTP4A1, PTPRK, PXMP4, PYROXD1, PYURF, QNG1, QPCT, RAB11A, RAB14, RAB18, RAB1A, RAB1B, RAB21, RAB32, RAB4A, RAB5A, RAB5B, RAB5C, RAB6A, RAB7A, RAC1, RALA, RALB, RALY, RAP1A, RAP1B, RAP2C, RBBP9, RBM18, RCHY1, REEP3, REP15, RETREG3, RIDA, RNF11, RNF125, RNF128, RNF13, RNF138, RNF167, RNF5, RNF7, RNLS, RNPEP, RP2, RPL36AL, RPS27L, RPS6KA3, RRM2B, RSPRY1, RTCA, RTCB, RTN3, RTN4, S100A10, SAMM50, SAP30L, SAR1B, SARAF, SBDS, SCAMP2, SCARB2, SCGN, SCO1, SCOC, SCP2, SCPEP1, SDC4, SDHA, SDHB, SDHC, SDHD, SEC24B, SELENOF, SELENOT, SEPTIN11, SERINC1, SERINC5, SETD3, SFT2D1, SFT2D2, SGCB, SGPL1, SH3BGRL, SH3GLB1, SHOC2, SIAE, SIKE1, SKP1, SLC17A5, SLC25A11, SLC25A3, SLC25A4, SLC25A46, SLC27A2, SLC30A9, SLC31A2, SLC35A3, SLC35A5, SLC35B3, SLC35F5, SLC38A1, SLC38A9, SLC44A1, SLC61A1, SLC9A6, SLU7, SMDT1, SMIM14, SMIM19, SMIM24, SMUG1, SNAP23, SNAP29, SNAPIN, SNX2, SNX3, SNX4, SNX7, SORT1, SPINT2, SPOPL, SPPL3, SPRING1, SPRYD7, SPTLC1, SPTLC2, SPTSSA, SQOR, SRP14, ST13, STAM2, STIM1, STK16, STK26, STK38L, STMP1, STX12, STX7, STXBP3, SUCLA2, SUCLG1, SUMF1, SUMO1, SUPT4H1, SURF1, SYF2, TAF12, TARS1, TAX1BP1, TBC1D23, TCTN3, TEX264, TLN1, TM2D3, TM9SF2, TMBIM6, TMCO1, TMED5, TMEM106B, TMEM141, TMEM144, TMEM14C, TMEM167B, TMEM176A, TMEM176B, TMEM179B, TMEM184C, TMEM230, TMEM248, TMEM256, TMEM33, TMEM41B, TMEM47, TMEM50A, TMEM59, TMEM87B, TMEM98, TMEM9B, TMOD3, TMSB4X, TMTC3, TMX1, TOB1, TPMT, TPRG1L, TPRKB, TPT1, TRAPPC1, TRMT1L, TSG101, TSLIG1, TSPAN3, TSPAN6, TSPAN8, TSTD1, TTC1, TUFM, TWF1, TXN2, TXNDC11, TXNRD1, UAP1, UBB, UBC, UBE2B, UBE2D2, UBE2D3, UBE2E3, UBE2K, UBE2Q1, UBE4A, UBL3, UBL5, UBXN2B, UEVLD, UFL1, UGT2B10, UGT2B7, UHMK1, UQCR10, UQCR11, UQCRB, UQCRC1, UQCRC2, UQCRFS1, UQCRH, UQCRHL, UQCRQ, USP7, USP9X, VAMP3, VAMP4, VAPA, VAPB, VCPIP1, VDAC2, VDAC3, VPS25, VPS26A, VPS35, VPS4B, VSIG2, VTA1, VTI1B, WASHC3, WASHC5, WDR48, WLS, XIAP, YIPF3, YIPF4, YIPF5, YME1L1, YPEL5, YWHAB, YWHAH, YWHAQ, YWHAZ, ZBTB21, ZBTB33, ZDHHC20, ZFAND6, ZG16, ZHX1, ZNF28, ZNF654, ZNF706

Column: pone.0265189.s005.xlsx-Midnightblue-geneSymbol
Caption: of shared and contrast-specific genes. Complete results from differential expression analysis are given in **S1 File**  (XLSX)  Click here for additional data file
Genes (805): ABCB7, ACADSB, ACAT1, ACAT2, ACBD5, ACO2, ACSL5, ACTR10, ACTR2, ACTR3, ADAM10, ADH5, ADI1, ADIPOR2, AFTPH, AGL, AGMAT, AIFM1, AKR1C2, AKR1C3, AKR7A2, ALDH1A1, ALDH6A1, ALDH9A1, AMFR, ANKRD28, ANXA2, AOC1, AP1G1, AP1M2, AP2M1, AP5M1, APLP2, ARF5, ARF6, ARFIP1, ARG2, ARHGEF12, ARL6IP1, ARL6IP5, ARL8B, ARPC2, ARPC3, ARV1, ASAH1, ATAD1, ATG5, ATL3, ATMIN, ATP1A1, ATP5F1A, ATP5F1B, ATP5F1C, ATP5F1D, ATP5F1E, ATP5IF1, ATP5MC3, ATP5ME, ATP5MF, ATP5MG, ATP5MJ, ATP5MK, ATP5PB, ATP5PD, ATP5PF, ATP5PO, ATP6AP1, ATP6AP2, ATP6V0E1, ATP6V1A, ATP6V1E1, ATP8B1, ATPAF1, ATRN, AVL9, B3GNT2, B4GAT1, BAMBI, BCL2L2, BLOC1S1, BLVRB, BMP2, BMPR2, BNIP3L, BPGM, BROX, BTBD1, BTBD10, BTBD2, BTG1, C1D, C4orf33, C9orf152, CALM1, CALM2, CALML4, CAP1, CAPNS1, CAPZA1, CAPZA2, CASP3, CASP6, CAT, CBR1, CCDC28A, CCDC47, CCDC51, CCDC90B, CCNDBP1, CCNY, CCNYL1, CCRL2, CD164, CD46, CD59, CD9, CDC42, CDC42EP3, CDC42SE2, CDC50A, CDC50B, CDH1, CDS1, CDS2, CGRRF1, CHMP2B, CHMP5, CIAO2A, CIRSR, CISD1, CISD3, CLCN3, CLDN3, CLDN4, CLIC1, CLIC4, CLPX, CLTC, CMTM4, CNBP, CNIH1, CNIH4, COMMD1, COMMD8, COPS2, COQ10B, COQ5, COX15, COX4I1, COX5A, COX5B, COX6A1, COX6B1, COX6C, COX7A2, COX7B, COX7C, COXFA4L3, CPEB2, CPNE2, CPQ, CREBL2, CS, CSNK1A1, CSNK1G3, CSNK2A1, CSRP1, CST3, CTBS, CTSD, CTSO, CTSS, CUL3, CXADR, CYB5A, CYB5B, CYB5R4, CYCS, CYLD, CYP20A1, CYSTM1, DAZAP2, DBI, DBT, DCPH1, DCUN1D1, DDAH1, DDR1, DDT, DECR1, DHFR2, DHRS7, DLD, DLST, DMAC2, DNAJA2, DNAJB2, DNAJC15, DNAJC7, DPP4, DPY30, DRAM2, DSG2, DSP, DSTN, DYNLL1, DYNLRB1, EBAG9, ECH1, ECHDC1, ECHS1, ECI1, ECI2, EEA1, EFCAB14, EID2, EIF3K, EIF4G2, EIF4H, EIF5, EIF6, ELMOD2, ELOB, EMC3, ENDOD1, ENDOG, ENPP4, EPCAM, EPHX1, ERGIC1, ERLIN2, ERMP1, EXOSC1, F2RL1, FAABTP, FAM162A, FAM168B, FAM169A, FAM174A, FAM8A1, FBXO33, FBXO7, FBXO8, FCHO2, FDX1, FEM1C, FH, FIS1, FPGT, FRK, FUCA1, FUNDC2, FZD1, G3BP2, GAA, GABARAP, GABARAPL2, GABPA, GALC, GALM, GALNT1, GDE1, GDI2, GFM2, GGPS1, GINM1, GJB1, GLA, GLB1, GLOD4, GLRX2, GLUD1, GMFB, GNAI3, GNS, GOLM1, GOLPH3L, GOT1, GPD2, GPR160, GRB2, GRN, GRSF1, GSK3B, GSPT2, GTF2A2, GTF2B, GTPBP8, GUSB, H3-3A, H4C11, HACD1, HACD2, HADHB, HBP1, HCCS, HCFC2, HERC5, HEXB, HIGD2A, HINT1, HINT2, HMCES, HMGCL, HMGCR, HNRNPH2, HNRNPLL, HS2ST1, HSDL2, HSPA4, ICMT, IDH1, IDH3A, IDI1, IFT25, IFT52, IGBP1, IGSF8, IL1R2, ILK, IMMT, IMPA2, INIP, INSIG2, IPO8, IQGAP1, IRF6, ISCA1, ISCU, ISL1, ITGB1, ITGB5, ITM2B, ITM2C, IYD, KGD4, KIAA1191, KIAA2013, KLHL13, KLHL7, KLHL8, KLHL9, KRAS, KTN1, LACTB, LAMP2, LAMTOR2, LAMTOR3, LAMTOR5, LDB2, LEMD3, LEPROT, LEPROTL1, LGALSL, LGR4, LIN7C, LMBRD1, LMBRD2, LNPK, LRPPRC, LRRC40, LTA4H, LTAP1, LXN, LYPLA1, LZIC, MAD2L1BP, MAIP1, MAN2A1, MAN2B1, MANSC1, MAOA, MAP1LC3B, MAP2K4, MAPK1, MAPK8, MAPK8IP2, MAPK9, MARVELD2, MAT2B, MBNL3, MCU, MDH1, MDH2, MED29, MED31, MEGF9, METAP1, MFSD1, MFSD11, MGAT2, MGST1, MGST2, MGST3, MICU2, MIMS1, MINPP1, MKKS, MMADHC, MMUT, MOAP1, MOB1A, MPC1, MPC2, MPLKIP, MRPL13, MRPL14, MRPL35, MRPS33, MTCH2, MTIF3, MTMR2, MTPN, MTX2, MUL1, MYL12A, MYL12B, NAPG, NARS1, NAT1, NAT2, NBR1, NCK1, NCOA4, NCSTN, NDFIP1, NDFIP2, NDUFA1, NDUFA11, NDUFA12, NDUFA2, NDUFA5, NDUFA6, NDUFA8, NDUFAB1, NDUFB1, NDUFB10, NDUFB2, NDUFB3, NDUFB5, NDUFB7, NDUFB9, NDUFC1, NDUFC2, NDUFS1, NDUFS2, NDUFS3, NDUFS4, NDUFS7, NECAP1, NEK7, NIBAN2, NIPA2, NIPAL1, NIPAL3, NIPSNAP2, NIPSNAP3A, NKAP, NNT, NPC2, NPTN, NRBF2, NRIP1, NSF, NSMCE1, OAT, OCIAD1, OCIAD2, OCLN, OGDH, OPA1, ORC4, ORMDL2, ORMDL3, OTC, OTUD1, OXSM, PAFAH1B1, PAIP2, PANK1, PCCB, PCTP, PCYOX1, PDCD10, PDCD4, PDCD6IP, PDHB, PDHX, PDLIM1, PDSS2, PDZD11, PEBP1, PEX1, PEX13, PGAP4, PGGT1B, PGK1, PGLS, PGRMC1, PGRMC2, PHKB, PICALM, PIGB, PIGF, PIGR, PLEKHB2, PLGRKT, PLPBP, PMEL, PNRC2, POMP, POP4, PPCS, PPIC, PPIL4, PPP1CB, PPP1CC, PPP1R2, PPP2CA, PPP2R3C, PPP2R5A, PPP4R2, PPP4R3B, PPP6C, PRCP, PRDX2, PRELID3B, PRKAA1, PRKACA, PRKACB, PRKAR2A, PRKCI, PSAP, PSEN1, PSMG2, PTBP3, PTEN, PTP4A1, PTPRK, PXMP4, PYROXD1, PYURF, QNG1, QPCT, RAB11A, RAB14, RAB18, RAB1A, RAB1B, RAB21, RAB32, RAB4A, RAB5A, RAB5B, RAB5C, RAB6A, RAB7A, RAC1, RALA, RALB, RALY, RAP1A, RAP1B, RAP2C, RBBP9, RBM18, RCHY1, REEP3, REP15, RETREG3, RIDA, RNF11, RNF125, RNF128, RNF13, RNF138, RNF167, RNF5, RNF7, RNLS, RNPEP, RP2, RPL36AL, RPS27L, RPS6KA3, RRM2B, RSPRY1, RTCA, RTCB, RTN3, RTN4, S100A10, SAMM50, SAP30L, SAR1B, SARAF, SBDS, SCAMP2, SCARB2, SCGN, SCO1, SCOC, SCP2, SCPEP1, SDC4, SDHA, SDHB, SDHC, SDHD, SEC24B, SELENOF, SELENOT, SEPTIN11, SERINC1, SERINC5, SETD3, SFT2D1, SFT2D2, SGCB, SGPL1, SH3BGRL, SH3GLB1, SHOC2, SIAE, SIKE1, SKP1, SLC17A5, SLC25A11, SLC25A3, SLC25A4, SLC25A46, SLC27A2, SLC30A9, SLC31A2, SLC35A3, SLC35A5, SLC35B3, SLC35F5, SLC38A1, SLC38A9, SLC44A1, SLC61A1, SLC9A6, SLU7, SMDT1, SMIM14, SMIM19, SMIM24, SMUG1, SNAP23, SNAP29, SNAPIN, SNX2, SNX3, SNX4, SNX7, SORT1, SPINT2, SPOPL, SPPL3, SPRING1, SPRYD7, SPTLC1, SPTLC2, SPTSSA, SQOR, SRP14, ST13, STAM2, STIM1, STK16, STK26, STK38L, STMP1, STX12, STX7, STXBP3, SUCLA2, SUCLG1, SUMF1, SUMO1, SUPT4H1, SURF1, SYF2, TAF12, TARS1, TAX1BP1, TBC1D23, TCTN3, TEX264, TLN1, TM2D3, TM9SF2, TMBIM6, TMCO1, TMED5, TMEM106B, TMEM141, TMEM144, TMEM14C, TMEM167B, TMEM176A, TMEM176B, TMEM179B, TMEM184C, TMEM230, TMEM248, TMEM256, TMEM33, TMEM41B, TMEM47, TMEM50A, TMEM59, TMEM87B, TMEM98, TMEM9B, TMOD3, TMSB4X, TMTC3, TMX1, TOB1, TPMT, TPRG1L, TPRKB, TPT1, TRAPPC1, TRMT1L, TSG101, TSLIG1, TSPAN3, TSPAN6, TSPAN8, TSTD1, TTC1, TUFM, TWF1, TXN2, TXNDC11, TXNRD1, UAP1, UBB, UBC, UBE2B, UBE2D2, UBE2D3, UBE2E3, UBE2K, UBE2Q1, UBE4A, UBL3, UBL5, UBXN2B, UEVLD, UFL1, UGT2B10, UGT2B7, UHMK1, UQCR10, UQCR11, UQCRB, UQCRC1, UQCRC2, UQCRFS1, UQCRH, UQCRHL, UQCRQ, USP7, USP9X, VAMP3, VAMP4, VAPA, VAPB, VCPIP1, VDAC2, VDAC3, VPS25, VPS26A, VPS35, VPS4B, VSIG2, VTA1, VTI1B, WASHC3, WASHC5, WDR48, WLS, XIAP, YIPF3, YIPF4, YIPF5, YME1L1, YPEL5, YWHAB, YWHAH, YWHAQ, YWHAZ, ZBTB21, ZBTB33, ZDHHC20, ZFAND6, ZG16, ZHX1, ZNF28, ZNF654, ZNF706

Column: pone.0265189.s005.xlsx-Lightsteelblue-Unnamed_0; pone.0265189.s005.xlsx-Lightsteelblue-Unnamed_1
Caption: of shared and contrast-specific genes. Complete results from differential expression analysis are given in **S1 File**  (XLSX)  Click here for additional data file
Genes (1117): A1CF, AAK1, AAMDC, ABAT, ABCB1, ABCB10, ABCB11, ABCD3, ABCG2, ABHD14B, ABHD15, ABHD3, ABHD4, ABHD5, ABHD6, ABHD8, ABRACL, ACAA1, ACAA2, ACADM, ACADS, ACAP2, ACER2, ACKR2, ACOT13, ACOT4, ACOT8, ACOX1, ACOX3, ACP2, ACSS2, ACTR1B, ACVR2A, ADCY9, ADD1, ADD3, ADH1C, ADH6, ADIRF, ADORA2B, ADPRHL1, ADRA2A, ADTRP, AFG3L2, AGPAT3, AHCYL2, AK2, AK3, AKAP19, AKAP3, AKAP9, AKR1B10, AKR7A3, AKTIP, ALDH18A1, ALDH3A2, ALKBH1, ALKBH7, ALPI, AMACR, ANGEL2, ANK3, ANKRA2, ANKRD13A, ANKRD46, ANKRD9, ANKS4B, ANO10, ANPEP, ANTXR2, AP1AR, AP5B1, APC, APMAP, APOBEC3A, APOBEC3B, APOM, APPL2, AQP7, AQP8, ARHGAP12, ARHGAP17, ARHGAP18, ARHGAP35, ARHGAP42, ARHGAP5, ARHGEF37, ARL15, ARNT, ARRB1, ASAP2, ASAP3, ASB13, ASTE1, ATE1, ATG4D, ATL1, ATOSA, ATP1B3, ATP2B1, ATP6V1H, ATP8A1, ATP9A, AUH, AVPI1, B3GALT4, B3GNT8, B4GALNT2, BAD, BAHD1, BBS12, BCAR1, BCAR3, BCAS1, BCAT2, BCL2L13, BCL2L15, BDH1, BDH2, BDKRB1, BDKRB2, BEST4, BHLHE41, BIRC2, BKGD, BLCAP, BLTP3B, BMF, BMP3, BMP8B, BPHL, BPNT1, BSG, BTBD3, BTBD7, BTBD9, BTD, BTNL3, BTNL8, C11orf86, C15orf40, C19orf12, C19orf25, C1QTNF12, C1orf115, C1orf21, C2CD2L, C4orf36, C6orf47, CA1, CA12, CA2, CA4, CA7, CACFD1, CACNB1, CALCOCO2, CAMK2D, CAMK2N1, CAPN2, CAPN5, CBR4, CBX6, CCDC122, CCDC170, CCDC68, CCDC71, CCDC71L, CCDC85C, CD1D, CD2AP, CD58, CDC14A, CDC14B, CDH13, CDH17, CDHR5, CDIP1, CDIPT, CDKN2B, CDX2, CDYL2, CEACAM7, CEBPA, CERK, CERT1, CES2, CFD, CFDP1, CGN, CHCHD10, CHCHD4, CHM, CHP1, CHP2, CHPT1, CHRNA1, CIPC, CITED2, CKB, CKMT1A, CKMT1B, CLCN2, CLDN23, CLIC5, CLN5, CLRN3, CMBL, CMTR2, CNGA1, CNNM2, CNNM4, CNPPD1, CNTFR, COA3, COA8, COBL, COL17A1, COMMD3, COMMD7, COMTD1, COP1, COQ9, CPM, CPPED1, CPT1A, CPT2, CPTP, CRACD, CRADD, CRAT, CRBN, CRCP, CREB3L3, CRIPT, CROT, CRPPA, CRYBB2, CRYL1, CTDSP2, CTNND1, CTSA, CTSL, CTSW, CWH43, CYB561A3, CYP26B1, CYP27A1, CYP2B6, CYP2C18, CYP2C19, CYP2C8, CYP2J2, CYP4F11, CYP4F2, CYP4V2, DAB2IP, DAO, DAPK3, DCTN1, DCTN2, DDA1, DDAH2, DDC, DDX60, DDX60L, DEDD2, DEFB1, DENND10, DENND5B, DERA, DGKA, DHDDS, DHRS1, DHRS11, DHRS9, DISP1, DLC1, DMRTA1, DNAH7, DNAI4, DNAJB14, DNAJB4, DNAJC13, DNM2, DORIP1, DUSP16, DYRK2, EAPP, ECE1, EDN1, EDN3, EEIG1, EFNA1, EGFR, EHHADH, EIF4EBP2, ELF1, EMP1, ENPP1, ENPP3, ENTPD5, EOLA1, EPAS1, EPB41L3, EPB41L4B, EPDR1, EPN1, EPS8, ERBB2, ERBB3, ERBIN, ESRRA, ETFA, ETFB, ETFBKMT, ETFDH, ETHE1, ETNK1, EXOC6B, EXPH5, EXT1, FABP1, FABP2, FAHD1, FAM107B, FAM110C, FAM120AOS, FAM135B, FAM151A, FAM177A1, FAM234A, FAM3A, FAR1, FAR2, FASTKD3, FBLIM1, FBXL17, FBXL3, FBXO3, FER1L6, FGFR2, FHL1, FLNB, FLVCR1, FLVCR2, FMO4, FMO5, FNIP2, FOSL2, FOXH1, FOXJ3, FOXO4, FRAT1, FRRS1, FSIP1, FSIP2, FTH1, FTL, FUOM, FUT3, FXYD3, FZD5, GABARAPL1, GADD45B, GAK, GAL3ST1, GALNT12, GAREM1, GATM, GCLC, GCNT1, GCNT4, GDA, GDPD1, GDPD2, GDPD3, GDPGP1, GIPC2, GLB1L2, GLIPR1L2, GLS, GLTP, GLYR1, GNA11, GNA13, GNAI1, GNG12, GNG2, GNPTG, GOLT1A, GON7, GOPC, GPATCH11, GPBP1L1, GPD1L, GPR37L1, GPRC5C, GPX4, GRAMD1C, GRAMD2B, GRAMD4, GSTK1, GTF2H2, GUCA2A, GUCA2B, GUCY2C, GULP1, H1-0, H3C6, HADH, HADHA, HAGH, HAPSTR1, HDAC11, HDAC5, HEATR5A, HEBP1, HECA, HECTD3, HEPH, HHLA2, HIBCH, HIGD1A, HMGCS2, HMOX1, HNF4A, HNF4G, HNMT, HORMAD1, HOXA10, HOXB7, HPGD, HPS1, HPSE2, HS1BP3, HSD11B1L, HSD11B2, HSD17B11, HSD17B2, HSD3B1, HSD3B2, HSPA1A, HSPA1B, HSPB1, HYCC2, HYLS1, ID3, IFT57, IGFBP4, IGSF9, IHH, IL10RB, IL23R, IL2RG, IL32, IL4R, IL6R, ILDR1, IMPA1, INAVA, INPP4B, INPP5A, INPP5J, INPP5K, INSR, IQGAP2, IST1, ISX, ITCH, ITFG1, ITGB6, ITPKA, ITPKC, JUND, KAT2B, KCNJ2, KCNK5, KCNV1, KCTD17, KCTD18, KDM3A, KHNYN, KIAA0513, KIAA1671, KIFAP3, KITLG, KLC4, KLF13, KLF3, KLF5, KLF9, KLHL24, KNG1, KRCC1, KRT12, LAMA1, LAMTOR4, LANCL3, LARP4B, LCMT1, LCOR, LDHD, LETM1, LGALS3, LGALS4, LHFPL2, LIAS, LIG4, LIMA1, LIPC, LMTK2, LNX2, LPAR5, LPCAT3, LRP1, LRP12, LRRC1, LRRC19, LRRC57, LRRC66, LRRC8D, LRRN2, LTK, LUZP1, LUZP2, LYPD8, LYSMD3, MAB21L3, MAB21L4, MACIR, MAF, MAGI2, MAN1A1, MAOB, MAP2K2, MAPRE3, MARCHF8, MARCKS, MARK2, MARVELD3, MAST2, MATN2, MAX, MB, MBNL1, MBOAT1, MBOAT7, MCOLN1, MCOLN2, ME2, MED13, MEF2D, MEIS1, MEP1A, MEP1B, METRNL, MGAT4A, MGAT4B, MGLL, MICAL2, MIDEAS, MIER1, MIER3, MINDY1, MKNK2, MKRN1, MLX, MMEL1, MMP28, MOB3B, MOCS1, MOGAT2, MPI, MPND, MPP1, MPP7, MPPE1, MPZL3, MREG, MRPL34, MRPS31, MS4A10, MS4A12, MS4A8, MSLN, MT1E, MT1F, MT1G, MT1H, MT1M, MT1X, MT2A, MTFMT, MTMR14, MTRF1L, MXI1, MYLK, MYO1A, MYO1C, MYO1D, MYO1E, N4BP1, NAA35, NAAA, NAALADL1, NADK, NAGPA, NCEH1, NCK2, NCOA2, NDRG1, NDST1, NDUFA10, NDUFAF1, NDUFV1, NEDD9, NEK11, NELL2, NETO2, NEU1, NEURL1B, NFE2L2, NHERF1, NHSL1, NHSL3, NICOL1, NIPSNAP3B, NLK, NMNAT1, NMRK1, NMT2, NOSIP, NPL, NPY1R, NR1H2, NR1H3, NR1H4, NR2F2, NR3C1, NRG4, NRP1, NT5C2, NTAN1, NUDT12, NUDT18, NUDT7, NUDT9, OAF, OCEL1, OPLAH, OPN3, OSBPL11, OSER1, OSTM1, OTOP2, OTUD7B, OXCT2, P2RX4, P2RY2, PACSIN2, PADI2, PAG1, PAK4, PALS1, PANK3, PAPSS2, PBLD, PBX1, PBXIP1, PCDH1, PCDHB4, PCK1, PCK2, PCSK6, PCSK7, PDE5A, PDE6A, PDGFA, PDGFB, PDK3, PDK4, PDLIM2, PDPK1, PECR, PELI2, PEX11A, PEX19, PEX26, PFKL, PGM1, PHACTR2, PHGR1, PHLPP2, PHYH, PINK1, PIP5K1B, PKIB, PKLR, PKP2, PLA2G12A, PLA2G12B, PLA2G4F, PLCD1, PLCD3, PLCL2, PLD1, PLEKHA7, PLEKHF2, PLEKHG6, PLEKHJ1, PLOD2, PLPP1, PLSCR4, PNKD, PNPLA2, PNPLA6, POF1B, POLR3GL, POR, PPARD, PPARG, PPM1A, PPM1B, PPP1R14A, PPP1R14C, PPP1R14D, PPP1R36, PPP1R3B, PPP2R5D, PPP4R3A, PPTC7, PRAP1, PRDX6, PRELID2, PRKCD, PRKG2, PROM1, PRPSAP1, PRR13, PRR15, PRR15L, PRR5L, PRRG2, PRSS12, PRSS23, PRSS36, PRXL2A, PTCHD1, PTER, PTGR1, PTK6, PTPN22, PTPN9, PTPRA, PTPRF, PTTG1IP, PUM2, PXMP2, QTMAN, RAB11B, RAB11FIP1, RAB20, RAB30, RAB6B, RABL6, RAG1, RAPGEF2, RARA, RASSF6, RB1CC1, RBKS, RBM20, RCAN2, RELB, RELL1, RETREG2, RETSAT, RFLNB, RFXANK, RGP1, RGS6, RHOU, RIMKLA, RIOK3, RMDN1, RMND5A, RNASEL, RND3, RNF103, RNF135, RNF144A, RNF146, RNF170, RNF185, RNF208, RNFT1, RPS6KA1, RRAS2, RSBN1, RUNDC3B, RXRA, SACM1L, SAMD13, SAT1, SCAMP5, SCAP, SCIN, SCNN1B, SCRN3, SDR42E1, SEC23A, SECISBP2L, SECTM1, SELENBP1, SEMA6D, SENP8, SEPHS2, SEPSECS, SEPTIN10, SERINC2, SESN1, SESN2, SETD9, SFXN1, SGK2, SH3BGR, SH3BGRL2, SH3BP1, SH3D19, SH3YL1, SIAH1, SIPA1L3, SIRT4, SIRT6, SKAP2, SLC12A6, SLC12A7, SLC16A1, SLC17A4, SLC1A1, SLC20A1, SLC20A2, SLC22A4, SLC22A5, SLC23A1, SLC25A13, SLC25A16, SLC25A20, SLC25A23, SLC25A24, SLC25A33, SLC25A38, SLC25A43, SLC26A2, SLC26A3, SLC27A4, SLC30A1, SLC30A10, SLC30A4, SLC35D1, SLC35D2, SLC35E4, SLC35F2, SLC35G1, SLC38A4, SLC39A14, SLC39A4, SLC3A1, SLC41A2, SLC4A10, SLC4A4, SLC4A9, SLC51A, SLC51B, SLC52A1, SLC5A11, SLC67A1, SLC6A19, SLC6A4, SLC9A3, SLCO4C1, SLK, SMAD7, SMCHD1, SMIM22, SMIM5, SMPD3, SMPDL3A, SMPDL3B, SNX12, SNX13, SNX14, SNX24, SNX30, SNX6, SOCS2, SORL1, SOS2, SOWAHA, SOWAHB, SOWAHC, SOX6, SP3, SPATS2L, SPINT1, SPPL2A, SPR, SPRED2, SQSTM1, SREBF2, SRI, SSBP2, SSTR2, ST8SIA6, STAB2, STAP2, STARD3, STEAP1, STEAP2, STEEP1, STK17A, STK17B, STN1, STPG1, STRADB, STRBP, STX3, STYK1, STYXL1, SUCLG2, SUGCT, SUGT1, SULT1A1, SULT1A2, SULT1B1, SUN2, SUSD2, SVOPL, SYCP2, SYNC, SYNPO, TAB2, TACO1, TAF11, TAF7, TAT, TBC1D12, TBC1D20, TBC1D9, TBCC, TCEAL9, TCF7L2, TCFL5, TCN2, TCP11L1, TCP11L2, TCTA, TDP2, TDRD7, TENT4B, TEP1, TEX101, TEX11, TF, TFEB, TGFA, TGOLN2, THAP4, THNSL2, THRB, TIAL1, TINAG, TJP3, TLCD2, TLCD4, TLE3, TMC4, TMCC3, TMED4, TMEM102, TMEM120A, TMEM127, TMEM128, TMEM131, TMEM135, TMEM139, TMEM164, TMEM170A, TMEM171, TMEM177, TMEM209, TMEM220, TMEM232, TMEM236, TMEM253, TMEM37, TMEM38B, TMEM45B, TMEM53, TMEM63B, TMEM65, TMEM82, TMEM87A, TMEM94, TMIGD1, TMLHE, TMPRSS4, TMT1A, TMT1B, TMUB1, TNK1, TNMD, TNNC2, TOM1, TOMM40L, TP53INP1, TPRN, TRAF3IP2, TRAK1, TRANK1, TRAPPC10, TRAPPC6A, TRAPPC8, TRHDE, TRIP4, TRPC6, TRPM6, TRPM7, TRPT1, TRPV3, TSC22D4, TSHZ1, TST, TTC22, TTC38, TTC39B, TUBAL3, TXNIP, UBAC1, UBE2A, UBE2E1, UBR2, UGCG, UGDH, UGP2, UGT1A10, UGT1A8, UGT2A3, UGT2B15, UGT2B17, UGT8, UNC5B, UNC5C, USF2, USF3, USH1C, USP12, USP2, USP30, USP53, VAV3, VDR, VIL1, VILL, VLDLR, VPS28, VPS36, VPS41, VPS50, VSIR, VWA5A, VWA7, VWC2, WASHC2A, WASHC2C, WASL, WDR13, WDTC1, WIPF2, WSCD1, WWP2, XCL1, XK, XPNPEP2, YBEY, ZBED1, ZBTB10, ZBTB7B, ZBTB7C, ZC3H12D, ZCCHC10, ZDHHC21, ZER1, ZFAND3, ZFP14, ZFP36, ZFYVE1, ZFYVE28, ZMIZ1, ZNF217, ZNF264, ZNF350, ZNF429, ZNF436, ZNF501, ZNF564, ZNF57, ZNF575, ZNF624, ZNF768, ZNF821, ZNF845, ZNRF1, ZSWIM3, ZYG11B, ZZEF1

Column: pone.0265189.s005.xlsx-Floralwhite-Unnamed_0; pone.0265189.s005.xlsx-Floralwhite-Unnamed_1
Caption: of shared and contrast-specific genes. Complete results from differential expression analysis are given in **S1 File**  (XLSX)  Click here for additional data file
Genes (47): ABTB2, ACHE, ADGRF1, AREG, ATF3, ATP10B, B4GALNT3, BACH1, BCL10, CASP10, CPNE8, CXCL16, DNAJB6, ERRFI1, FADS3, FRMD3, HERPUD1, ID1, IL3RA, ITPRID2, JUNB, LAMA3, MCL1, MGAT5, MUC17, NFKBIA, PDLIM5, PDXK, PELI1, PGCKA1, PNPLA8, RASD2, RHBDF1, RHOB, RHPN2, RIPK1, RNF19B, RNF6, SERPINE2, SLC2A13, SNRK, SPTAN1, TENT5A, TMPRSS2, TNFRSF21, ZFAND5, ZNF622
